Paper: PMC6033871
Source: Rummagene, which extracts columns of genes from supplementary tables. Genes are given as human symbols even where the study used another organism, and not in the table's order.

Column: 41598_2018_Article_28372.nxml--Upstream_Regulator
Genes (7): KMT2A, TP53, TP63, TGM2, INHBA, CASZ1, EGLN1
